Source: Rummagene, which extracts columns of genes from supplementary tables. Genes are given as human symbols even where the study used another organism, and not in the table's order.

Genes (5): CHD1, KAT6A, KAT7, KDM8, NCOA3
Column: fgene-11-616960.nxml--Epigenetic_modifier_candidate
Caption: using LDLA and reaching genome-wide (GW) or chromosome-wide (CW) significance thresholds are reported in **Table 4**  List of QTLs detected in joint analysis (linkage disequilibrium linkage analysis) associated with the global DNA methylation rateCHD1KAT7NCOA3KDM8KAT6A

Paper: PMC7786236
